Gene lists read by software from the paper's tables and supplementary files (Rummagene). Names were converted to human gene symbols, whatever the organism studied; row order is not kept.

Genes (51): AKR1C3 CFH ATP5F1A ABCC4 DPPA4 TRIM43 IFNW1 AIMP1 OR1E2 BHMT2 ASNSD1 FBXO16 NBPF4 ANKRD62 GIMAP7 DMBT1 OR4D11 MGST3 OR2B8 OR8G3 ZMYND8 ETV3 PRAME LGALS9 OR5T2 HNRNPA1 HHLA2 ZNF280B HNRNPA2B1 IK KRTAP9-9 TRIM59 GIMAP5 ATMIN CDCA2 FLG KCMF1 RHOBTB2 ANKRD26 NUDT15 IFNB1 ITLN2 APOL3 RAN OR4C12 ZNF667 FTH1 TRA2A OR2A12 H3-3A CCNB1
Column: pone.0190030.s002.xlsx-Sheet1-Gene
Caption: two dams, resulted in 336,066 variants, of which 186 were unique non-synonymous (missense) variants (**S2 Table**)  Non-synomous missense variants.Non-synomous missense variants obtained after whole genome sequencing using Illumina HiSeq 2000 machine, aligning to the reference sheep genome (Oar3.1) using BWA-MEM, calling variants with GATK 3.4–46, and predicting variant effects with SnpEff 4.1. The function of each gene, or its likely involvement in human disease was determined by searching in Online Mendelian Inheritance of Man (http://www.omim.org/) and National Center for Biotechnology Information, U.S. National Library of Medicine (https://www.ncbi.nlm.nih.gov/gene).(XLSX)  Click here for additional data file

Genes (14): HSPG2 FGF14 ZMYND8 PRAME ABCC4 HHLA2 KREMEN2 GBP4 OR2A4 YWHAZ OR8G3 ITLN2 FBXO16 HNRNPA1L2
Column: pone.0190030.s001.xlsx-Sheet1-Gene
Caption: 5 were unique splice site variants, and 1 was a unique stop lost variant (**S1 Table**)  Stop gained and high impact mutations.Stop gained and high impact variants obtained after whole genome sequencing using Illumina HiSeq 2000 machine, aligning to the reference sheep genome (Oar3.1) using BWA-MEM, calling variants with GATK 3.4–46, and predicting variant effects with SnpEff 4.1. The function of each gene, or its likely involvement in human disease was determined by searching in Online Mendelian Inheritance of Man (http://www.omim.org/) and National Center for Biotechnology Information, U.S. National Library of Medicine (https://www.ncbi.nlm.nih.gov/gene).(XLSX)  Click here for additional data file

Paper: PMC5734737
